Source: Rummagene, which extracts columns of genes from supplementary tables. Genes are given as human symbols even where the study used another organism, and not in the table's order.

Genes (50): AMOTL1, AMOTL2, ARGLU1, C1orf35, CPSF6, CWC25, DDX47, DSP, GNL3, GTPBP4, HSP90AB1, HSPA1A, HSPA5, HSPA8, KRT1, KRT13, KRT14, KRT15, KRT16, KRT17, KRT18, KRT5, KRT6A, KRT6C, KRT8, LUC7L2, MAP7, MAP7D1, MARK2, NAT10, NIFK, NOM1, PATJ, PKP2, PLEC, PTPN14, RBM39, RPL27A, RPL35, RPS4X, SACK1B, SACK1H, SART1, SEPTIN9, TCOF1, TUBB, TUBB4B, U2SURP, VIM, YAP1
Column: 41389_2024_527_MOESM2_ESM.pdf-0-Unnamed_1

Genes (49): ACTB, ARL6IP4, BAIAP2L1, CCDC59, CCN1, CIRSR, DDX28, DDX56, EIF2S2, EPPK1, FAM111B, FTSJ3, GPATCH1, H1-4, H4C1, HNRNPC, HSP90AA1, HSPA6, KRT10, KRT19, NF2, NKAP, NUFIP1, PALS1, PARP2, PES1, PHLDB2, RBM17, RP9, RPL13, RPL17, RPL18, RPL22, RPL26, RPL28, RPL7, RPS11, RPS14, RPS18, RPS3, RPS3A, RPS7, SREK1IP1, SRP14, TRIM29, TUBA1B, TUBB6, UPF3B, ZCCHC17
Column: 41389_2024_527_MOESM2_ESM.pdf-1-MRPS15

Genes (49): AKAP8L, CAPN1, CDC5L, DDX41, DDX46, DIMT1, DNAJC9, EEF1A1, FAM204A, FAU, H1-5, H2BC12, HSP90B1, HSPA9, KRT80, LIN7C, LRRC59, LUC7L, LUC7L3, MARK3, MRPS23, NOL7, NUSAP1, PARP1, PGK1, PKP3, PPIG, PRPF19, RBM26, RPL10, RPL13A, RPL24, RPL31, RPL32, RPL36A, RPL7A, RPS16, RPS25, RPS9, RRP1, RRP12, SAP30BP, SEC16A, SRRM2, TOP1, UBB, VDAC1, WWC3, ZNF593
Column: 41389_2024_527_MOESM2_ESM.pdf-2-RPS13

Genes (21): ANXA6, CLK3, DDX55, H1-0, H1-10, H2BC11, HMGN1, LCP1, LDHA, METTL17, NRG1, OSBPL3, PPIA, RPL11, RRP36, STEEP1, TBC1D10B, TFB1M, TMPO, UTP18, XRCC5
Column: 41389_2024_527_MOESM2_ESM.pdf-3-RPS23

Paper: PMC11247092
